Paper: PMC13726558
Source: Rummagene, which extracts columns of genes from supplementary tables. Genes are given as human symbols even where the study used another organism, and not in the table's order.

Column: jciinsight-11-200429-s144.xlsx-Integrated_meanRank_5-TF
Genes (1609): ZNF486, ETV5, GTF2I, ZNF558, RBAK, ZKSCAN4, HSF2, PDX1, FOXI2, ZNF786, FLI1, ZNF117, GCM1, ZNF574, ZNF346, CSRNP2, ZNF777, ZNF746, RORB, ZBTB14, ZNF286A, ZNF823, NEUROG3, ZNF337, TWIST1, PRR12, ZNF736, ZIM2, ZNF534, HOXD1, ZNF641, GTF3A, ZNF514, PREB, MSC, ZNF415, ZNF774, MYCL, MIXL1, ZNF343, THAP1, SNAPC5, ZNF620, ZBTB41, MKX, ZNF454, PRDM13, ZNF782, LBX2, ZNF69, ZNF385D, ZSCAN12, BAZ2A, ZNF582, HNF4G, ELK3, SPDEF, SP9, ZNF488, ISX, ZNF654, ZBTB25, CDX4, BHLHA15, ZNF195, ZNF16, ESR2, SNAI1, ZNF300, ZNF672, CCDC17, KLF4, ZNF549, SOX10, ZNF732, SALL2, SKIL, ZNF404, CDX1, HOXC11, ZNF681, ZNF480, ZNF572, ZNF132, ZNF350, SKOR2, ZNF292, FIGLA, HOXC6, NR2F6, ZBTB44, ZNF576, ZNF76, ZFAT, HLF, ZNF792, ZNF222, RLF, FEV, NFAT5, SMAD1, GBX2, LCOR, ZNF771, DOT1L, ZNF562, FOXJ3, FOS, ZNF397, ZNF71, ATOH1, TERF1, DACH2, FOXD4L5, ZNF688, GSX1, MXI1, LHX8, IRX1, ZNF26, KLF3, ZNF395, ZBTB17, HOXA3, ZNF592, ZFP62, CARF, ZNF530, NEUROG2, KCMF1, MEIS2, TGIF2LY, ZNF750, ZNF410, RFX8, KDM2A, HOXA6, ZNF784, HES3, MAFF, MLXIPL, ZNF793, TBX2, SOX12, STAT5B, PURG, INSM1, ZNF235, ZNF7, IRF5, ZNF780B, ZNF611, MXD1, ZNF628, NOTO, SOX3, RFX3, FOXG1, ZKSCAN3, ZNF99, LHX2, ZNF264, ZNF787, ZNF229, BHLHA9, FOXP3, KLF13, ZMAT4, ONECUT2, SP100, PPARG, ZNF57, TCF3, MYF6, LHX9, MBD2, THAP10, GABPA, HOXD3, ZNF880, ZNF629, SCAND3, RREB1, ZFX, POU6F1, PRMT3, ZNF431, GLMP, ZSCAN5B, MYC, PHOX2A, ZBTB7B, OLIG2, TLX3, KIN, ZNF502, ZNF418, ZNF391, ZNF710, L3MBTL3, E2F6, ZNF597, BNC2, ZNF852, ZNF735, ZHX1, PROX2, FOXP2, NR0B1, VAX1, TCF4, SOX13, ZNF711, ZNF705A, HOXC5, ZNF365, ATF6, ZNF503, CUX2, ZNF319, PRDM6, ZNF543, ZNF816, DMRT3, GATA6, MECOM, MYBL1, ZNF134, EPAS1, VEZF1, NPAS1, FOXQ1, ZBTB32, ZNF689, ZNF331, EGR4, HOXA9, ZGPAT, ZNF506, FOXB1, ZNF639, RORC, CENPS, POU4F2, GRHL3, ZNF155, HIVEP1, ZNF227, ELF3, IRF1, ZBTB49, HINFP, FEZF2, ZNF202, DR1, ZNF850, FOXD2, ZNF888, ZNF717, TEAD4, ZNF263, ZNF737, KDM2B, HIVEP2, NFIA, ZBED1, RUNX2, ZIC1, ZNF107, NFYC, ZC3H8, KLF10, STAT2, THYN1, FOXO6, PPARD, ZNF846, FOXD4L6, ZBED6, FOXH1, ZNF704, PRDM5, ZFP69B, HNF1A, ZSCAN26, GRHL1, ASCL3, FOXB2, HIC1, POU6F2, NR1D1, ZNF697, FAM170A, ARID3A, ZNF267, ADNP2, NR1H2, CENPB, ZSCAN25, FOXD4L4, PRDM8, ZNF382, PEG3, POU2F3, ATF2, ZNF385A, NRL, HEY1, TP63, BCL6, RBPJL, MTF2, GPBP1L1, SP2, ZNF761, LMX1B, HOXB13, ZBTB21, JRKL, ZFP14, ZNF253, ZNF605, PRDM2, HMG20A, ZBTB48, TIGD2, ZNF727, MYPOP, TBX21, ZNF236, HOXC4, EEA1, BATF2, TBX15, ZNF875, ZNF140, NFE2L2, VDR, ZNF160, PBX2, ZNF169, ZNF519, ATF7, HMX1, NFXL1, RBCK1, HNF1B, ZNF181, ARID5A, HOXA7, TFAP2E, ST18, PATZ1, CXXC5, HSFX1, ZNF512B, FOXC2, NFE2, TCF21, CTCFL, IRF7, THAP4, ZNF708, ZNF670, AHRR, MTERF1, OTX1, OSR2, KLF8, PROX1, HOXA4, ZNF224, HOXB4, RUNX1, ZNF749, HOXD10, SOX11, CIC, ZNF230, FOXJ2, ZNF626, ZNF705D, CGGBP1, CEBPZ, NOBOX, THAP7, TFCP2L1, ZNF74, DRGX, ZNF436, ZBTB43, HHEX, JUN, HEYL, REPIN1, ZNF432, POU5F1, ZNF460, ZBTB26, FOXR1, ZIC2, ZNF211, GATA2, KLF5, IKZF3, ZNF98, ZNF408, PBX1, CLOCK, SCMH1, TEAD3, CREB3L1, ZNF518A, ZNF225, ZNF335, RFX7, HIF3A, MEF2D, ZNF354B, POU2F2, SP3, BCL11A, YY2, MYB, ALX3, ELF4, ZNF91, VSX2, ZNF775, HSF5, ZNF3, ZNF414, ELF5, PROP1, ZNF43, NR2E3, UNCX, ZNF692, KLF15, ZNF37A, ZBTB20, DACH1, PCGF2, OTP, ZNF865, MAF, THAP11, L3MBTL4, ZNF146, ZNF250, ATF6B, ZNF696, ZNF805, ZEB1, KLF7, ZBTB4, PRDM10, MYCN, HOXD11, SIX3, LCORL, HOXB6, JUNB, LHX3, MAFA, ZNF324B, KMT2A, ZNF813, TERB1, SON, GSC, ZNF446, ZNF516, ESRRA, ARID5B, ZNF606, PHF1, DNTTIP1, ZNF133, NPAS3, NFIB, NR3C2, FOXN3, ZSCAN22, ZNF234, ETV3L, KAT7, ZNF844, TRERF1, ZNF283, SP6, ZNF878, RHOXF1, E2F8, FOSL2, DRAP1, PITX1, OVOL3, PHOX2B, MTERF4, MAX, TCF7, SOX5, USF2, ZNF165, THRA, NR2F1, ZBTB35, USF1, ZNF280C, ZNF646, ZNF251, ASCL1, ARID3B, CAMTA1, ETV7, CENPA, AKAP8L, ZNF296, CXXC1, PRDM1, TBPL2, NR1H4, IRF6, ZNF142, ZNF560, ZNF417, FOXE3, RELA, NFX1, ZNF718, E4F1, HMBOX1, ZBED4, HAND2, SATB2, THAP12, HOXB5, TBPL1, ZNF598, ZNF510, ZNF703, LBX1, TFAP4, RARB, ZBTB10, HMG20B, NANOGP8, GATAD2A, NR4A1, ZNF790, DLX4, ZNF550, VENTX, HOXB1, RAX, SOX21, SOX1, NKRF, PPARA, NPAS2, ZBTB8B, TBP, JAZF1, CEBPG, HOXD4, EOMES, ZNF154, EGR2, FOXA1, ZNF835, ARID3C, CREB5, ZNF443, HES7, TMF1, GRHL2, TBX1, DMRTA2, ZNF471, ZNF469, ZNF32, TCF7L2, TBR1, ZNF623, ZNF836, ERF, ZNF425, TIGD6, PRRX2, TBX22, THAP2, ZNF706, BCL6B, ALX4, EVX2, RARA, ZNF334, SP7, ESRRB, ZBTB9, POU3F3, RAX2, STAT5A, CPEB1, PBX4, ZEB2, ZNF8, ZNF768, ISL1, MBNL2, ZNF555, POU4F3, EMX1, ZNF568, NFE2L1, ZFPM2, ISL2, SMYD3, ZNF551, TBX18, HES2, ZNF571, TIGD1, RBSN, BCL11B, ZNF589, ZNF524, ZNF474, GCM2, BBX, OLIG3, ZNF652, PAX6, KLF2, ZNF157, CC2D1A, PRRX1, IRX4, ZXDA, SOX14, ZNF275, FOXC1, LHX4, ZHX2, ZNF174, ZNF845, ZNF575, ZNF213, ZNF595, POU2AF1, NR4A2, ZNF70, AKAP8, ZFP28, PITX3, ZNF552, NR5A1, POU5F1B, RHOXF2B, TPRX1, FOSB, SOX4, VAX2, ZNF764, SMAD9, HOXB3, ZNF707, ARID2, ZNF34, LEF1, ZNF487, THRB, ZNF674, SETDB2, MGA, ZSCAN29, NR1D2, ZNF570, HOXA5, KMT2B, ZFHX2, GLYR1, IRX6, HMGN3, SP110, ZSCAN31, ZNF138, FOXL1, PITX2, STAT3, ALX1, SCML4, ATOH7, HES1, E2F7, RFX1, TGIF1, REXO4, E2F3, ZNF621, DBX1, ZNF800, ZNF630, NFIX, NEUROD2, HSFY2, TBX20, KCNIP3, SAFB2, NFATC1, MYSM1, TSHZ1, NR2C2, ZNF439, ZNF521, ZNF112, GATA5, ATF3, ZNF232, ZNF565, NR2E1, MAFG, ZSCAN21, MYNN, CRX, GLI3, SALL4, ZFP82, ZNF596, HOXC8, WT1, FOXN4, PKNOX2, DUXA, ZBTB45, CPXCR1, ZNF607, POU5F2, FOXN2, NFKB1, CXXC4, ZNF384, ZNF358, ONECUT1, ZUP1, MSX2, TFAP2D, ZNF615, ZSCAN1, ZNF682, ZNF205, ZFP69, TGIF2LX, YBX1, E2F4, ZNF713, ETS2, ZNF891, TET1, HSF1, SNAI2, ZXDC, ESX1, DZIP1, REL, NHLH1, ZBTB6, PBX3, CREBL2, FOXA3, ZNF860, SIX2, ZNF699, ZNF564, NFATC4, FOXD4, FOXD4L3, RFX4, FOXI1, ZBTB7A, OSR1, ZNF212, FOXN1, TTF1, IRX5, ZNF438, HMX2, ZNF653, PLAGL2, FOXP1, ZNF285, ZNF426, BHLHE22, ZNF33B, ZNF827, BSX, ZNF785, TCF20, PAX5, ZNF883, MECP2, GLI2, NCOA3, ZNF184, GZF1, HOXD13, HMGA2, LHX5, TRPS1, ZNF25, ZNF462, ZNF528, KLF1, ANKZF1, MEOX1, ESRRG, ZNF268, ZNF501, DDIT3, ATF4, STAT1, LIN28A, ZNF22, XBP1, FOXP4, HOXA13, HOXC9, ZNF830, SREBF2, MLXIP, ZNF687, HOXD9, NCOA2, BARX2, ZNF266, ZNF135, DLX5, ZNF35, TAL1, ZNF740, ZNF808, ZFY, ZNF879, ZNF420, HSFY1, IRX2, RFX5, HIC2, ZBTB3, ZKSCAN1, DMRTA1, BHLHE40, PAX8, ZSCAN16, ETV4, SP4, SNAI3, CBX2, MSGN1, FOXK2, PURA, ZIK1, ASCL5, LEUTX, SOX18, MLX, TBX5, ZNF658, ZNF532, ZNF41, THAP5, CREB3L3, HLX, ZNF429, NR4A3, ZBTB16, ZNF136, NAIF1, MYF5, MEF2B, NANOGNB, AHDC1, ZXDB, ZNF347, SIX1, FOXI3, HMGA1, HES4, ZNF214, RELB, EBF1, GMEB2, MYT1, REST, SHOX2, ZSCAN32, FEZF1, ZNF316, BMAL1, ZHX3, FLYWCH1, TSHZ2, ZNF383, USF3, ZNF563, ZNF584, SALL3, MTERF2, NPAS4, ZBTB39, ZSCAN5A, ZBTB40, FOXD4L1, IRX3, ZNF541, EBF2, JUND, ZNF728, CREB3L2, FBXL19, IRF4, ZNF215, NR6A1, SPI1, ZNF729, ZNF619, ZNF512, TFAP2C, ZNF451, ZNF473, ZNF671, TAL2, E2F5, ZBTB22, ZNF705B, PA2G4, ZNF445, DMRTB1, EMX2, ZNF180, ZNF716, AKNA, ZNF304, RFX6, TCF15, FIZ1, GSX2, NFIC, WIZ, GLIS3, ZNF540, CREB3, KDM5B, ZNF182, DLX6, TLX2, PHF21A, ZFP57, ZFP64, ZBTB38, TFAP2A, SOX9, ZNF141, GATA1, ATOH8, FOXE1, ZNF93, MAFK, LIN28B, ZNF616, FOXS1, PKNOX1, TFDP1, SP140L, ZNF484, ZFP3, RAG1, ZNF518B, MAZ, ZNF679, ZNF444, LHX1, KLF16, SOX2, CBLL2, TFEB, TWIST2, EHF, ERG, POU4F1, SIM1, BAZ2B, NFATC3, CHAMP1, EBF3, RUNX3, ZNF585A, ZBTB8A, ZNF586, SOX17, ZNF468, HOXD12, MYRF, HELT, ZNF326, CAMTA2, DMBX1, ZNF561, CREB1, SMAD5, FOXA2, ZNF354A, ARNT, MEF2C, ZNF223, ESR1, ZIC3, ZNF527, DMRT2, ZNF333, ZNF329, ETV6, NFYA, TBX10, ZNF280D, ZNF175, E2F1, ZNF28, CEBPB, PAX3, ZNF691, STAT4, ZNF467, ZSCAN23, ZNF517, OVOL1, RXRB, RXRA, ZNF207, DMRT1, MESP2, SHOX, HES5, ZNF493, CASZ1, ZNF624, ZNF841, ZNF695, ZNF254, SKI, ZNF320, ZNF233, ZNF440, ZNF526, ZNF791, ZNF730, FOXK1, SCRT2, CDX2, GBX1, CREM, RXRG, ATF1, ZNF30, SPZ1, NFYB, AEBP1, GMEB1, ZNF783, EBF4, BHLHE23, HOXC12, ZNF529, NR2F2, ZNF449, HNF4A, MTERF3, ZNF85, ZNF273, MYT1L, ZNF433, ZNF492, ZNF256, PLAGL1, ONECUT3, DNMT1, ASH1L, DMTF1, ZNF485, ZFHX3, ZNF302, ZBTB7C, SIM2, TCF23, MEOX2, MBD1, ZNF10, ZNF778, NANOG, ZBTB24, NR1I3, SOX6, TLX1, ZNF496, NR5A2, MAFB, ZBTB42, BARHL2, ZNF430, FOXO1, SLC2A4RG, ZNF684, MYRFL, CHCHD3, DLX2, ZBTB34, DPF1, ZNF311, ZNF66, SP5, XPA, HOXA10, HESX1, SEBOX, KLF6, ZKSCAN8, IKZF2, NEUROD1, SAFB, ZNF668, ZNF479, ZNF44, DLX1, ZNF441, THAP6, ZKSCAN2, ZNF490, ZNF837, HOXA11, BNC1, ZBTB47, IRF3, YY1, GFI1, TIGD7, ZNF124, ZNF260, ZFHX4, ZNF483, ZNF461, BHLHE41, TCF12, ZNF585B, ZNF18, PRDM12, ZNF280A, GATAD2B, SPIB, ZNF554, HOXD8, ZIM3, TRAFD1, HOXB7, RARG, MBD4, ZNF821, ZNF581, IKZF1, ARNT2, SMAD4, SATB1, E2F2, ZNF724, TEF, ZNF92, ZNF90, CSRNP3, ZNF398, HMX3, ZNF84, ZNF566, TSC22D1, ZNF189, ZBTB12, HAND1, ELK4, ETV3, MYOD1, ZSCAN4, MXD3, ZNF219, ZNF491, KLF17, NACC2, TBX6, ZBED5, ZNF513, ZNF700, TFDP2, ZFP37, TGIF2, HES6, ZNF221, FOXM1, ZNF407, ZNF569, ZNF101, ZSCAN9, HSFX2, ZNF317, SIX4, GLIS2, L3MBTL1, ZNF644, ZNF610, DBP, TFAP2B, TFE3, ZNF121, HOXB9, SPIC, SIX5, ZNF396, ZNF385C, TFDP3, FOSL1, TBXT, ZFP90, ZNF678, ZNF100, DEAF1, LIN54, FOXF1, TEAD1, FOXF2, NFKB2, SIX6, ZNF853, STAT6, MNT, ZNF609, ZNF248, PRDM16, ZNF559, ARGFX, ZNF257, NR1H3, ZNF345, ZNF143, SP8, SOX7, ZBTB46, ZFP1, GATA3, ZNF239, ZNF600, FOXO4, NRF1, ZSCAN5C, MYBL2, PLSCR1, ASCL4, ZNF362, NEUROD6, KLF12, AEBP2, HOXA1, SOX30, ZKSCAN5, SRF, PAX1, ZNF675, ZNF148, ZNF536, SPEN, EVX1, DLX3, ZNF23, SALL1, AHR, OTX2, ADNP, SGSM2, OVOL2, ZBED11, ZNF2, TET2, MBD3, BARX1, ZNF547, VSX1, BARHL1, SCX, ZNF287, ZNF714, ZNF546, SOX8, ZNF765, ZNF284, SP1, ARX, MSANTD4, MSANTD3, TERF2, ZNF12, SRY, PGR, JRK, ZIC5, MXD4, ZNF676, TET3, MEIS3, ZIC4, ZNF428, ZNF701, ZNF648, JDP2, IRF8, ZNF677, ZNF770, BMAL2, INSM2, ZNF766, SCRT1, LYL1, SNAPC4, BACH2, ZNF614, TP53, ZNF217, THAP8, TFCP2, SP140, ZBED3, ZNF322, NFIL3, RFX2, ZBTB37, PRDM9, CEBPD, ZBTB5, KLF9, GLIS1, PAX7, SETBP1, TP73, GTF2IRD2B, ZBTB2, THAP9, ZNF548, RHOXF2, ZNF625, PCGF6, FOXD3, NCOA1, EN1, PIN1, ZNF81, GFI1B, ZNF226, ZFP91, ELF2, PAX9, NR3C1, BATF3, ZNF780A, ETV1, UBP1, ZNF197, POU1F1, TCF24, FOXJ1, IRF2, ZNF544, NME2, ZNF20, BATF, NR1I2, ZNF683, POU3F4, PAX2, ZNF277, SOHLH2, ZFP92, GLI4, ZFP42, ZNF773, ZNF608, ZNF280B, SOHLH1, ETV2, GLI1, RORA, ZKSCAN7, ZNF583, TIGD4, ZNF556, ZMAT1, YBX2, ZNF705G, ZNF649, ZNF33A, MITF, ZBED2, IKZF5, ZNF77, ZNF721, ATF5, ZNF341, ZNF578, CSRNP1, ZNF19, DUX4, ZNF416, GATA4, ZNF627, ZNF394, POU2F1, HEY2, ZNF594, ZNF726, RBPJ, FERD3L, ZNF79, ZBTB11, MEF2A, BPTF, ZNF80, ZNF776, AIRE, ZZZ3, LTF, ZNF276, ZNF282, TEAD2, NEUROG1, TBX19, DMRTC2, ZNF423, ZNF354C, ZNF200, HBP1, SRCAP, POU3F2, TCF7L1, CUX1, ZNF274, EGR3, ZSCAN10, MESP1, ZNF75A, IRF9, ZNF613, ZFP2, FOXL2, NFE2L3, ZNF83, LMX1A, GTF2B, ZNF17, POGK, GTF2IRD1, ZNF48, TFEC, BACH1, ZNF567, OLIG1, ZNF763, HOXB8, SMAD3, EGR1, ZNF829, ZNF366, NHLH2, MNX1, DPRX, EN2, ZNF577, ZNF511, MSANTD1, FOXR2, ZNF24, DPF3, CEBPE, ZNF14, ZNF525, MBD6, ZNF507, ZNF367, ZNF662, MSX1, POU3F1, PRDM14, ZNF665, MYOG, SETDB1, PLAG1, TSHZ3, TBX4, KLF11, ETS1, TCFL5, GTF2IRD2, CENPT, ZNF208, ZNF281, CEBPA, CREBZF, ZNF580, SOX15, PAX4, ZNF669, TBX3, CREB3L4, PTF1A, ZNF587, ELF1, PRDM4, ZNF579, ZSCAN30, ZNF804B, ZNF772, ZNF114, ZNF814, ZNF324, HIF1A, ZNF799, IKZF4, ZNF664, ZNF500, SKOR1, HIVEP3, ZBTB33, ZFPM1, ZNF45, ASCL2, HOXC13, ZNF497, ZNF318, MZF1, HSF4, ELK1, ZNF660, CDC5L, YBX3, FOXD1, PHF20, MTF1, AR, PURB, ZNF75D, HOXA2, ZNF709, ZNF843, NEUROD4, CTCF, GSC2, ZNF655, TIGD3, ZNF587B, ZNF599, ZNF385B, TOPORS, HOXC10, NFATC2, ARHGAP35, TIGD5, SNAPC2, ZNF573, ZNF470, HOXB2, ZFP41, ZNF419, ZNF442, PRDM15, ANHX, ZGLP1, ZNF747, ZNF831, ZNF680, CENPX, BRF2, ZNF789, SREBF1, ZNF618, ZBTB1, GPBP1, DBX2, ZNF557, LHX6, NR2C1, ZNF667, HOMEZ, ZSCAN18, MEIS1, ZNF804A, ZFP30, ZSCAN20, FOXO3, HDX, ZSCAN2, ZBTB18, AHCTF1, KLF14, ZNF177, ATMIN, THAP3
